Gene lists read by software from the paper's tables and supplementary files (Rummagene). Names were converted to human gene symbols, whatever the organism studied; row order is not kept.

Genes (234): C5orf15, WDR26, CRADD, TRMT1L, PDCD2, GPAM, CTR9, TICRR, ESR1, DKC1, NUDT3, MED17, CD38, RORB, BCAS3, P2RX1, ESRRG, ACAA1, PRELP, COX5B, UBE4A, ASB10, NRBP1, BZW1, CUL1, PRR5L, ANO8, TEX10, WDFY1, FSD1L, DCPS, RAB14, ANXA11, ATF7IP, HDHD5, CHMP6, UCK1, UTP3, BNIP3, KCNT1, PRPF18, ELFN1, SLC66A1, CHD2, JPH2, RCL1, CHERP, NUDT21, AP4S1, TMC7, SLC46A2, PIM3, SBK2, PSMG2, PLCL1, TUBGCP6, SGSM2, AQP4, NUP54, TSNAX, BCAP29, FBXO40, LAMA4, FNBP1, NEFL, ACTA1, CDK9, NFKB2, EPN3, SCN2A, COMT, IKZF5, VNN2, SERPINF1, NPFFR1, SRBD1, PDCD6, TRMT44, ASB2, SMOX, ZMIZ2, ATP9A, COPB1, MCAM, TRMT5, BTG1, MYOZ3, CCDC88C, TIPIN, ATRX, CTC1, DGAT2, PDS5B, MYO10, SCYL3, NOL6, GAR1, ACOX2, CLCN7, HNRNPK, PALMD, CREG1, CTNS, GINM1, GID4, MMRN2, BRAT1, AKAP1, APH1A, SNX16, NUP88, TIMP2, MYG1, FBXL4, SOCS2, TXLNB, SRMS, CHPT1, PEX16, KLHL8, HEMGN, PHF13, NCKAP1L, HEPH, PSMD3, NETO2, UBE4B, UPP2, IFRD1, CHD6, CHAF1A, RAD18, TTLL7, PSMD2, SBK1, GRIK5, TYRP1, AACS, PSMD1, CERS2, CDC16, LSG1, CDK1, ITPKB, RAPSN, PAQR9, SLC67A2, SMARCB1, FYCO1, ADPRM, SCRIB, KMT5A, ALS2, VPS54, AKAP6, WDR75, CLU, MAP7, PARVB, NLE1, FBXO6, WNK2, LIPE, CLCN1, SLK, LUZP2, CLCN4, TMBIM1, RTCB, NUP43, SYNPO, GFOD2, SLC30A4, BCL6, VEGFD, POLR2L, SEC13, KY, RAB1A, PPIP5K1, RAB2A, HBB, LGMN, UGDH, NDE1, TNIK, RAB30, NPLOC4, LMOD3, SRPK2, CHPF2, BBS2, UBXN4, MYH4, PDP1, MKNK1, MSTN, TRIB1, PRPF3, EXOC6, DRAM2, HSPB2, CLSTN3, CAND1, PRR33, MTUS1, SCP2, AP3M2, TRAK2, NFYC, PSMD6, ANXA4, NUP62, PNO1, RNFT1, NTMT2, TBC1D32, BAHD1, NPC1, BEST3, MEF2C, RFTN2, ELP4, NAT10, RXRA, SRRD, ASPH, PPTC7, SNTB1, ENPP4, AFF1, KCMF1, NCDN, WIPI2
Column: pgen.1009270.s015.xlsx-Common_DEGs_in_highland_birds-Gene_name

Paper: PMC7793309 (part 3 of 3)
